Paper: PMC5951680
Source: Rummagene, which extracts columns of genes from supplementary tables. Genes are given as human symbols even where the study used another organism, and not in the table's order.

Column: elife-36615.nxml--TRP_family_name
Caption: cation selectivity, there is no clear factor recognizable that determines the level of selectivity (**Table 2**)  Comparison of selectivity filters among TRP family membersTRPC4DRTRPV1TRPV2TRPML3TRPML1TRPN (NOMPC)TRPA1TRPV5TRPV6TRPM4TRPP1 (PKD2)
Genes (9): TRPM4 TRPV6 MCOLN3 TRPV1 MCOLN1 TRPV5 TRPC4 TRPV2 TRPA1
